Paper: PMC8457702
Source: Rummagene, which extracts columns of genes from supplementary tables. Genes are given as human symbols even where the study used another organism, and not in the table's order.

Column: MGG3-9-e1768-s001.docx-0-Locus
Caption: with 27 genes reported so far, 24 of which show autosomal recessive inheritance (Table **S1**)  Table S1  Click here for additional data file
Genes (26): ANKLE2, ASPM, CDK5RAP2, CDK6, CENPE, CEP135, CEP152, CIT, COPB2, CPAP, KIF14, LMNB1, LMNB2, MCPH1, MFSD2A, NCAPD2, NCAPD3, NCAPH, NUP37, PHC1, SASS6, STIL, TRAPPC14, WDFY3, WDR62, ZNF335
